Paper: PMC13624524
Gene lists read by software from the paper's tables and supplementary files (Rummagene). Names were converted to human gene symbols, whatever the organism studied; row order is not kept.

Column: JOR-44-0-s001.docx-0-Supplementary_Table_1_Summary_of_anabolic_homeostatic_catabolic_and_fibrotic_gene_sets_defined_based_review_articles
Genes (8): PRG4 SOX9 DCN COL11A1 ACAN COL2A1 COL9A1 FMOD

Column: JOR-44-0-s001.docx-0-Supplementary_Table_1_Summary_of_anabolic_homeostatic_catabolic_and_fibrotic_gene_sets_defined_based_review_articles_1
Genes (5): ACAN SMAD2 COMP COL2A1 SOX9

Column: JOR-44-0-s001.docx-0-Supplementary_Table_1_Summary_of_anabolic_homeostatic_catabolic_and_fibrotic_gene_sets_defined_based_review_articles_2
Genes (8): ADAMTS5 HIF1A RUNX2 MMP1 MMP13 NOS2 ADAMTS4 MMP3

Column: JOR-44-0-s001.docx-0-Supplementary_Table_1_Summary_of_anabolic_homeostatic_catabolic_and_fibrotic_gene_sets_defined_based_review_articles_3
Genes (7): SMAD3 SMAD2 PLOD2 TIMP1 CCN2 TGFB1 COL1A1

Column: JOR-44-0-s004.docx-0-Supplementary_method_table_Details_of_primers_used_for_qRT-PCR_analysis
Genes (14): SREBF2 SQLE IL1B LDLR MMP3 SOX9 COL2A1 MMP13 GAPDH ACAN HMGCR TNF ADAMTS5 MSMO1
